Paper: PMC8623342
Source: Rummagene, which extracts columns of genes from supplementary tables. Genes are given as human symbols even where the study used another organism, and not in the table's order.

Column: jcm-10-05316.nxml--Unnamed_0
Genes (5): CCL2 CRP IL10 IL18 IL6
